Paper: PMC7921413 (part 6 of 6)
Source: Rummagene, which extracts columns of genes from supplementary tables. Genes are given as human symbols even where the study used another organism, and not in the table's order.

Column: 41467_2021_21650_MOESM5_ESM.xlsx-002_DE-Neutrophil_precursors
Caption: all four patients along with data from CD34+ bone marrow cells of a healthy individual**2**  Supplementary Data 2
Genes (1189): AAK1, ABCB10, ABCB7, ABCF1, ABHD17C, ABL1, ABL2, ACADVL, ACAP2, ACBD3, ACIN1, ACP3, ACSM1, ACTN1, ACTN4, ACTR3, ADA2, ADAP1, ADCY3, ADGRA3, ADIPOR2, ADNP2, ADPGK, ADRB2, AFF2, AGAP5, AGAP6, AGO4, AGTPBP1, AGTRAP, AHCTF1, AHCYL1, AHI1, AHNAK, AKAP11, AKAP7, AKAP9, AKNA, AKT1, ALDH4A1, ALOX5AP, ALYREF, ANAPC1, ANKIB1, ANKRD11, ANKRD13D, ANKRD17, ANKRD18A, ANKRD26, ANLN, ANP32B, ANXA11, ANXA2, ANXA2R, AP2S1, AP3D1, AP5B1, APAF1, APBB1IP, APPL1, AREL1, ARFGAP3, ARFGEF1, ARFGEF2, ARHGAP26, ARHGAP30, ARHGAP35, ARHGEF18, ARID1A, ARID3A, ARIH1, ARL5B, ARL8B, ARMH1, ARSB, ARSD, ASAP1, ASB1, ASB14, ASCC3, ASPM, ASRGL1, ASXL1, ATAD2, ATAD3A, ATAD5, ATF4, ATG7, ATM, ATOX1, ATP11A, ATP11C, ATP13A3, ATP2A2, ATP5F1A, ATP5PF, ATP6V0B, ATP8B4, ATXN10, ATXN2L, ATXN7L3, AURKB, AXIN1, AZU1, B3GALT6, B3GNT7, B4GALT2, B4GALT5, BAHCC1, BASP1, BAZ1A, BAZ1B, BAZ2A, BCL2, BDP1, BIRC6, BLNK, BLTP1, BLTP2, BLTP3A, BOD1L1, BPNT2, BPTF, BRAT1, BRCA1, BRCA2, BRD1, BRD10, BRD4, BRI3BP, BRIP1, BTAF1, BTBD2, BTBD6, C12orf57, C8orf33, CAB39, CALM1, CANX, CAPN15, CAPN3, CAPNS1, CBX3, CBX4, CCAR1, CCDC14, CCDC18, CCDC50, CCDC73, CCDC88A, CCNJ, CCNY, CCNYL1, CCR2, CCT8, CD180, CD33, CD38, CD48, CD81, CD84, CD93, CDA, CDCA7, CDK11A, CDK12, CDK13, CDT1, CDV3, CEBPA, CEBPD, CEBPE, CENPB, CENPE, CENPF, CEP128, CEP192, CEP295, CEP350, CERKL, CERS6, CFAP44, CFD, CFDP1, CHAF1A, CHAMP1, CHCHD1, CHD3, CHD4, CHD7, CHD8, CHKA, CHML, CHMP4B, CHRNB1, CHSY1, CIB1, CIMAP1B, CITED4, CLEC11A, CLEC12A, CLEC1B, CLEC5A, CLMB, CLPTM1L, CLSPN, CMIP, CNIH4, CNOT1, CNTRL, COL23A1, COL5A3, COL8A2, COLGALT1, COLGALT2, COPG1, COPS2, CORO2A, COTL1, COX7A2L, COX8A, CPA3, CPD, CPLANE1, CPM, CPNE2, CPT1B, CPVL, CREB3L2, CREBBP, CS, CSE1L, CSF1R, CSF2RA, CSGALNACT1, CSNK1G1, CSNK1G2, CSNK2A1, CSPP1, CST7, CSTA, CTBP1, CTDNEP1, CTDP1, CTDSP1, CTNNAL1, CTPS1, CTSA, CTSG, CUL3, CUL9, CXCR4, CYBB, CYCS, D2HGDH, DAZAP1, DCP2, DCTN1, DDI2, DDX21, DDX46, DDX51, DDX54, DENND10, DENND1A, DENND3, DENND4A, DENND4B, DESI1, DGKD, DGKG, DHRS3, DHTKD1, DHX33, DIAPH2, DLG1, DMXL2, DNAAF5, DNAH1, DNAJC13, DNAJC21, DNAJC5, DNMT1, DOCK11, DOCK2, DOCK5, DOP1B, DOT1L, DRC8, DTL, DUS1L, DVL1, DYRK1A, DYSF, E2F1, E2F3, ECM2, EDEM3, EDF1, EEF2K, EFHD2, EFR3A, EGR1, EHBP1L1, EHMT1, EIF2AK3, EIF2S2, EIF3A, EIF3B, EIF3D, EIF3F, EIF3J, EIF4A1, EIF4EBP2, EIF4G1, EIF4G3, EIF5B, ELANE, ELL, EMB, EMC3, EMILIN1, EMILIN2, EML4, EP300, EP400, EPG5, ERGIC3, ERLIN1, ERN1, ERO1B, ERP29, ESF1, ESYT2, ETF1, EVA1B, F13A1, FAF1, FAM107B, FAM120A, FAM168A, FAM193B, FAM20B, FAM53B, FAM78A, FARSA, FASN, FBL, FBN2, FBP1, FBRS, FBRSL1, FBXO45, FBXW7, FCER1G, FCF1, FCGR1A, FCGRT, FGD2, FGFR1, FGL2, FGR, FIBP, FLAD1, FLNA, FLNB, FNDC3B, FOS, FOSB, FOSL2, FOXK2, FRYL, FUT4, FXR1, FXYD5, FYB1, GABPB2, GAK, GALNT1, GALNT3, GANAB, GAS7, GATAD2A, GCLC, GCN1, GFPT1, GGA2, GIGYF2, GIT1, GLA, GLS, GM2A, GMEB1, GMNN, GMPS, GNA13, GNAI2, GNAQ, GNAS, GNB1, GNB4, GNL3, GNL3L, GOLGA2, GOLGA4, GOLGA8N, GPATCH2, GPCPD1, GPI, GPR160, GPR18, GPR183, GPT2, GPX4, GRAMD1B, GRIP1, GRIPAP1, GRK2, GRK6, GRN, GSR, GSTZ1, GTF3C4, GTPBP4, GUSB, GXYLT2, GYS1, H1-10, HADHA, HAL, HCFC1, HCST, HDAC4, HDGF, HEATR3, HEATR5A, HECTD1, HECTD4, HELLS, HELZ, HERPUD1, HGF, HIGD2A, HIPK1, HIPK3, HIRA, HMGA1, HNRNPAB, HNRNPM, HNRNPUL2, HOMER3, HRH2, HS2ST1, HSP90B1, HUWE1, HYOU1, IBTK, ICE1, IGFBP2, IGFBP7, IGLL1, IGLL5, IGSF6, IKZF1, IL10RA, IL13RA1, IL17RA, IL1RAP, IL2RG, IL6R, ILRUN, IMPDH2, INCENP, INPP1, INPP5A, INSR, INTS1, IPO5, IPO7, IQCN, IQGAP1, IQGAP3, IRAK1, IRAK3, IREB2, IRF2BP2, IRF8, IRS2, ITPK1, ITPR2, ITPRIPL2, JARID2, JDP2, JOSD1, KAT6B, KBTBD11, KCNE3, KCNE5, KCNG2, KCNJ9, KCNQ5, KDM2A, KDM5A, KHSRP, KIAA0232, KIAA0930, KIAA1958, KIAA2013, KIF17, KIF20B, KIF4A, KLF13, KLF16, KMT2A, KMT2C, KMT2D, KNL1, KNTC1, KPNA6, KPNB1, LAIR1, LAMC1, LAMP1, LARP1, LARP1B, LARP4, LGALS1, LILRB4, LIN7A, LMAN1, LMNB1, LNPEP, LONRF3, LPO, LRP3, LRPPRC, LRRC4, LRRC58, LRRC8C, LRRK1, LSM14B, LSP1, LTB4R, LY86, LYST, LYZ, MACF1, MAFG, MAFK, MAGT1, MAN1A1, MAN1A2, MAN2B1, MANF, MAP2K2, MAP3K1, MAP3K2, MAP3K8, MAP4K4, MAPKAPK2, MARVELD1, MAZ, MBD2, MBD3, MCC, MCL1, MCM3, MCM4, MCM6, MCM8, MCMDC2, MDFIC, MDM4, MDN1, MED13, MED13L, MEF2A, MEF2D, MEGF8, MEGF9, MEMO1, METAP2, MEX3C, MFSD12, MGAT5, MGST1, MIB1, MICAL3, MICALL2, MICOS10, MICU1, MIDN, MIF4GD, MIS18BP1, MKI67, MKNK2, MLEC, MLLT1, MLXIP, MNDA, MON1B, MPEG1, MPHOSPH6, MPO, MRC2, MROH6, MRPL23, MRPL33, MRPL51, MRPS15, MRPS34, MRTO4, MS4A3, MS4A6A, MS4A7, MSH3, MSL1, MT-CO3, MT-CYB, MT-ND1, MT-ND3, MT1X, MTA1, MTAP, MTCL2, MTDH, MTHFD2, MTREX, MTSS2, MUC1, MXD1, MYADM, MYCBP2, MYDGF, MYLIP, MYO1F, MYO9A, MYO9B, N4BP1, N4BP2, NACC1, NAIP, NANOS1, NANS, NAP1L1, NAPG, NBAS, NCBP3, NCF2, NCLN, NCOA1, NCOA6, NCOR2, NCR3LG1, NDRG1, NDST1, NDUFAF2, NECTIN1, NEMF, NETO2, NEXN, NFAM1, NFE2L1, NFKB1, NIBAN1, NIPBL, NKG7, NKTR, NLRP2, NOCT, NOLC1, NOM1, NOP56, NPIPB11, NPIPB3, NPIPB5, NPM3, NR4A2, NRG4, NRXN2, NSA2, NSD1, NSD2, NT5DC2, NT5DC3, NTSR1, NUCB2, NUCKS1, NUDT1, NUFIP2, NUP205, NUP210, NUP214, NUP62, NXF3, ORC6, OSBP, OSBPL5, OSCAR, OTUD4, OTULIN, OTULINL, OXA1L, P2RY13, P2RY2, P4HA2, P4HB, PABPC1L, PABPC3, PABPC4, PADI2, PAK2, PALM2AKAP2, PARP8, PARVG, PATZ1, PBRM1, PCBP2, PCCB, PCED1B, PCLAF, PCM1, PCNA, PCNX1, PCNX3, PCYT1A, PDAP1, PDCD6IP, PDCD7, PDE3B, PDE4D, PDE7A, PDE8A, PDPR, PDS5A, PDXP, PEAK1, PEAK3, PES1, PGP, PHC2, PHF3, PHIP, PHKA2, PICALM, PIEZO1, PIK3AP1, PIK3CB, PIK3R1, PIKFYVE, PIWIL4, PKP4, PLAC8, PLAUR, PLCXD1, PLD1, PLEK, PLEKHA2, PLEKHM2, PLPPR3, PLXND1, PNP, PNPLA2, POGK, POLE, POLE3, POLG, POLQ, POLR2B, POTEE, POU2F1, PPA1, PPARA, PPARGC1B, PPIF, PPM1G, PPP1R12B, PPP1R12C, PPP1R14B, PPP1R27, PPP1R9B, PPP4R2, PRAM1, PRDX6, PREX1, PRKACA, PRKAR2A, PRKAR2B, PRKCB, PRKCD, PRKDC, PRP4K, PRPF19, PRPF38B, PRPF8, PRR11, PRRC2A, PRRC2B, PRRC2C, PRRT4, PRTN3, PSMB7, PSMD14, PSME4, PTBP1, PTBP3, PTP4A2, PTPN1, PTPN12, PTPN2, PTPRE, PTPRJ, PUM3, PURB, PXK, QKI, QSER1, QSOX1, RAB11FIP1, RAB27A, RAB31, RAB32, RAB3GAP2, RAB44, RABGGTB, RABL6, RAC1, RACK1, RAD23B, RALGAPB, RANBP9, RANGAP1, RAPGEF1, RASGRP2, RASSF4, RB1CC1, RBBP6, RBBP8, RBL1, RBM12, RBM25, RBM33, RBM38, RBM47, RBMS1, RBMX, RCC2, RCOR1, RECQL4, REEP5, RETN, REV1, RFLNB, RFX8, RGCC, RHOG, RHOU, RIF1, RILPL2, RNASE2, RNASE3, RNASE6, RNF169, RNMT, RNPEPL1, ROCK1, ROCK2, ROGDI, RORC, RPGR, RPL22, RPL22L1, RPL26, RPL28, RPL31, RPL39L, RPL6, RPL9, RPN2, RPS24, RPS28, RPS6KA3, RPTOR, RRBP1, RREB1, RRM2, RRP12, RSF1, RSL1D1, RSPO1, RSRC1, RTF1, RUNX1, RUNX2, RUNX3, RYBP, S100A8, S100A9, SACS, SAMD1, SAMHD1, SAP30, SASS6, SCAF1, SCAF11, SCNM1, SCPEP1, SCRIB, SDF2L1, SEC16A, SEC24A, SEC24D, SEC61B, SEC61G, SEC63, SELENON, SERBP1, SERPINB10, SERPINB2, SERPINB8, SERPINI2, SERTAD2, SESTD1, SETD1A, SETD1B, SETD5, SFMBT2, SFPQ, SFSWAP, SFXN4, SH2B3, SHCBP1, SHMT2, SIAH2, SIGLEC12, SIK1, SIK3, SIRPB2, SKAP2, SKI, SLC15A2, SLC1A3, SLC22A15, SLC22A4, SLC25A36, SLC26A2, SLC27A3, SLC2A4RG, SLC36A1, SLC36A4, SLC4A7, SLC71A2, SLC75A1, SLC7A5, SLC9A8, SLCO3A1, SLFN11, SLPI, SLTM, SLX9, SMARCA2, SMARCC1, SMARCD2, SMC1A, SMCHD1, SMG1, SMURF2, SND1, SNX22, SNX30, SOAT1, SOS1, SOS2, SOX12, SP1, SPAG9, SPARC, SPART, SPCS3, SPDYE1, SPDYE2, SPECC1, SPI1, SPN, SPNS3, SPOUT1, SPPL3, SPRY2, SREK1, SRF, SRGN, SRM, SRRM2, SSBP1, SSR3, SSR4, SSRP1, ST3GAL6, STAC3, STAR, STAT6, STAU2, STEAP3, STK17A, STK24, STX8, SUCNR1, SUCO, SUGP2, SUZ12, SYCP3, SYNCRIP, SYVN1, TACC1, TAF1, TAF1D, TAOK1, TAP2, TASL, TBC1D1, TBC1D10B, TBC1D2B, TBC1D9B, TBCA, TBL1XR1, TCEAL8, TCF25, TCF3, TENT4B, TENT5A, TERT, TESC, TFRC, THBS4, THOP1, TIAL1, TIFAB, TIMELESS, TIMP2, TKT, TLE1, TLE4, TLN1, TLR2, TLR4, TM9SF3, TMED8, TMEM170B, TMEM250, TMEM258, TMEM87A, TMEM94, TMF1, TMTC4, TNFRSF1B, TNFSF13B, TNPO1, TNPO2, TOGARAM1, TOMM20, TOP1, TOP1MT, TOP2A, TOP2B, TOP3A, TOPBP1, TPI1, TPM3, TPM4, TRAK1, TRAPPC10, TREM1, TRERF1, TRH, TRIB1, TRIM14, TRIM25, TRIM28, TRIM33, TRIM41, TRIO, TRIP12, TRPM2, TSHR, TSLIG3B, TSPOAP1, TST, TTC39C, TTC7A, TTK, TTYH3, TUBB6, TUFM, TXK, TXN2, TXNDC11, TXNDC5, TYMP, TYROBP, U2AF2, U2SURP, UBA1, UBALD2, UBAP2, UBE2E1, UBE2E2, UBE2G2, UBE2M, UBE2Q1, UBE3A, UBE3C, UBN1, UBN2, UBP1, UBR3, UBR4, UBR5, UBXN1, UBXN6, UGCG, UGGT1, UGT3A2, UHRF1, UHRF2, UIMC1, UNC93B1, UPF1, UQCC3, UQCC5, UQCRB, URB1, URI1, USF2, USO1, USP1, USP24, USP32, USP34, USP7, USP9X, UTP20, UVRAG, VAC14, VARS1, VAT1, VEGFA, VILL, VIM, VIRMA, VPS13C, VPS13D, VPS53, WDFY1, WDFY4, WDR26, WDR49, WDR62, WDR70, WDR82, WDR90, WIPI2, WWC3, XPO1, XYLT1, YWHAG, YY1, ZBED3, ZBTB11, ZBTB2, ZBTB44, ZBTB7A, ZC3H18, ZDHHC8, ZEB2, ZFP91, ZMAT2, ZMIZ2, ZMYND19, ZNF512B, ZNF592, ZNF609, ZNF700, ZNF704, ZNF710, ZNF782, ZNF787, ZXDC, ZYG11B, ZZEF1

Column: 41467_2021_21650_MOESM5_ESM.xlsx-002_DE-NK_and_T_cells
Caption: all four patients along with data from CD34+ bone marrow cells of a healthy individual**2**  Supplementary Data 2
Genes (1545): A2M, AAGAB, AAK1, ABCA2, ABCB8, ABCC3, ABCD2, ABHD11, ABHD15, ABHD17A, ABI3, ABR, ACAA2, ACAP1, ACAP2, ACTA1, ACTB, ACTG1, ACTN4, ACTR2, ACTR3, ADA2, ADAM19, ADAM8, ADAP1, ADD3, ADGRE5, ADRB2, ADTRP, AGFG2, AGPAT3, AGTPBP1, AGTRAP, AHNAK, AIP, AK1, AKAP13, AKIRIN1, AKNA, AKT1, ALKBH6, ALOX12, ALOX5AP, AMDHD2, AMIGO2, AMMECR1, AMZ2, ANGPT2, ANKRD11, ANKRD12, ANKRD13D, ANKRD44, ANKRD55, ANO8, ANP32E, ANTKMT, ANXA11, ANXA2, ANXA2R, ANXA5, ANXA6, AOAH, AP3D1, AP5B1, APBA2, APBB1IP, APMAP, APOBEC3C, APOBEC3D, APOBEC3G, APOBEC3H, APOBR, APOL6, AQP3, ARAP3, ARF6, ARHGAP10, ARHGAP12, ARHGAP18, ARHGAP26, ARHGAP30, ARHGAP4, ARHGAP45, ARHGAP6, ARHGDIA, ARHGEF1, ARHGEF12, ARHGEF18, ARHGEF3, ARID1A, ARID4B, ARID5B, ARIH2, ARL4C, ARPC1B, ARPC2, ARPC4, ARPC5, ARPC5L, ARSA, ARSG, ASAP1, ASB1, ASCC3, ASCL2, ASL, ASXL2, ATAD2B, ATG16L1, ATG2A, ATM, ATP11A, ATP11B, ATP2B1, ATP2B4, ATP5F1E, ATP5MK, ATP6V0D1, ATP6V0E1, ATP6V0E2, ATP8A1, ATP8B2, ATR, ATXN1, ATXN7, AURKAIP1, AXIN1, B2M, B3GALT6, B4GALT1, B4GALT3, B4GALT5, B9D1, BAZ1A, BAZ1B, BCAS4, BCL11B, BCL2, BCL2L11, BCL7C, BCL9L, BCLAF1, BDP1, BHLHA15, BHLHE40, BICDL1, BIN2, BIRC6, BLNK, BLOC1S1, BMAL1, BOD1L1, BPNT2, BPTF, BRD1, BRD10, BRD9, BTBD6, BTG1, BTN3A1, BTN3A2, BTN3A3, BUB3, C11orf21, C12orf57, C12orf75, C16orf54, C19orf12, C1GALT1, C1orf162, C6orf89, CAB39, CACNA2D4, CADM1, CALHM2, CALM1, CAMK1, CAMK2D, CAMK4, CAMTA2, CAP1, CAPN2, CAPNS1, CAPRIN2, CAPZA1, CAPZB, CARD11, CARD16, CARHSP1, CASP8, CAST, CBLB, CCDC107, CCDC167, CCDC186, CCDC28B, CCDC69, CCDC7, CCDC77, CCDC82, CCDC88B, CCDC88C, CCDC91, CCL3, CCL4, CCL4L2, CCL5, CCND3, CCR1, CCR2, CCR4, CCR7, CCSER2, CD101, CD160, CD180, CD2, CD200R1, CD226, CD247, CD27, CD28, CD320, CD36, CD3D, CD3E, CD3G, CD4, CD40LG, CD47, CD48, CD5, CD53, CD6, CD63, CD7, CD70, CD81, CD84, CD8A, CD8B, CD8B2, CD96, CDC14A, CDC25B, CDC27, CDC42, CDC42EP3, CDC42SE1, CDC42SE2, CDH23, CDK11A, CDK11B, CDK13, CDK2AP2, CDKN1B, CDKN2A, CDKN2D, CDR2, CDV3, CEBPD, CELF2, CEMIP2, CENPB, CENPK, CEP164, CEP350, CEP78, CEP85L, CFL1, CFLAR, CHCHD10, CHD3, CHD7, CHFR, CHMP4B, CHPF, CHST15, CHST2, CIB1, CISD3, CLEC1B, CLEC2B, CLEC2D, CLIC3, CLPTM1L, CLTB, CMC1, CMIP, CMKLR1, CMPK1, CMTM5, CNIH4, CNRIP1, COL2A1, COL6A3, COLQ, COMMD8, COMTD1, COPS9, CORO1A, COTL1, COX14, COX17, COX6C, COX8A, CPD, CPQ, CRACR2A, CREBBP, CRELD2, CRIP1, CRTAM, CRTC3, CRYBG1, CSK, CSNK1G2, CST7, CSTA, CSTB, CTBP1, CTC1, CTDSP1, CTR9, CTSC, CTSH, CTSW, CTTN, CWF19L2, CX3CR1, CXCR1, CXCR2, CXCR3, CXCR4, CYB561D2, CYBA, CYBB, CYBC1, CYCS, CYLD, CYRIB, CYTH1, CYTH4, CYTIP, DAD1, DBI, DBNL, DCAF5, DCPS, DCTN3, DDA1, DDB2, DDX17, DDX18, DDX24, DDX39B, DDX46, DDX5, DDX6, DEF6, DENND1C, DENND2D, DENND4B, DERL2, DERL3, DGKA, DGKD, DGKQ, DGKZ, DHRS3, DIAPH1, DIPK1A, DKK1, DLC1, DMWD, DNAH1, DNAJB11, DNAJC1, DNAJC15, DNAJC5, DNM2, DNMT1, DOCK10, DOCK11, DOCK8, DOCK9, DOK2, DPP4, DPP9, DRAXIN, DRC2, DSTN, DTHD1, DUS1L, DUSP2, DUSP5, DYNC1H1, DYNLL2, DYRK2, ECE1, ECHDC2, EDEM3, EDF1, EEIG1, EFHD2, EFNA5, EFR3A, EHBP1L1, EHD1, EHD4, EIF3A, EIF4EBP2, EIF4G1, EIF4G3, ELF4, ELMO2, ELOVL1, EMB, EML4, EMP3, ENC1, ENTPD4, EOMES, EP300, EP400, EPB41, EPB41L4A, EPHA4, EPS8L1, ERBIN, ERN1, ERP29, ESYT1, ETS1, EVI2A, EVI2B, EVL, EZR, FAM107B, FAM120A, FAM133B, FAM50A, FAM53B, FAM78A, FASLG, FBP1, FBXL16, FBXO25, FBXO32, FBXW2, FBXW5, FBXW7, FCER1G, FCGR2A, FCGR2C, FCGR3A, FCGR3B, FCMR, FCRL3, FCRL6, FCSK, FEZ1, FGD2, FGFBP2, FGL2, FGR, FKBP11, FKBP15, FLNA, FLOT1, FLOT2, FMNL1, FNDC3B, FOSL2, FOXN2, FRAT2, FXYD7, FYB1, FYN, FYRD1, G3BP2, GAB3, GABPB2, GADD45B, GAK, GALC, GALM, GALNT10, GARRE1, GAS7, GATA1, GATA3, GATAD2A, GBA2, GBF1, GBP5, GCLM, GCSAM, GDPD5, GFI1, GFPT1, GGA2, GIMAP1, GIMAP4, GIMAP5, GIMAP7, GIMAP8, GIPR, GK5, GLCCI1, GLG1, GLIPR2, GLS, GMIP, GMPPA, GMPPB, GNAI2, GNB1, GNB2, GNG2, GNG5, GNGT2, GNLY, GNPTAB, GOLGA3, GOLGA4, GOLGA7, GOLGA7B, GOLGA8M, GOLGA8N, GP1BB, GP6, GPATCH8, GPCPD1, GPD1L, GPR108, GPR132, GPR155, GPR174, GPR18, GPR183, GPR65, GPR68, GPRIN3, GPS2, GPSM3, GRAP2, GRIK4, GRK5, GRK6, GSAP, GSK3A, GSR, GSTK1, GTF3C1, GTSF1, GUK1, GZMA, GZMB, GZMH, GZMK, GZMM, HAGH, HAVCR2, HBA2, HBB, HCLS1, HCST, HDAC4, HDDC2, HDGF, HEATR5A, HECA, HEG1, HELB, HELZ, HELZ2, HERPUD1, HERPUD2, HES6, HFE, HIGD1A, HIGD2A, HINT2, HIPK1, HIPK2, HLA-A, HLA-B, HLA-C, HLA-DOB, HLA-F, HLA-G, HMGN4, HMMR, HMOX2, HNRNPLL, HNRNPUL2, HOMER3, HOOK3, HSP90B1, HUWE1, ICE1, ICMT, ICOS, ID2, IER2, IER3, IFFO1, IFFO2, IFI27L2, IFITM1, IFITM2, IFNG, IFNGR1, IFNLR1, IGF2R, IGSF6, IKZF1, IKZF3, IL10RA, IL12RB1, IL16, IL17RA, IL18BP, IL18RAP, IL21R, IL27RA, IL2RB, IL2RG, IL32, IL4R, IL7R, IMPDH1, INAVA, INPP4A, INPP5K, INPPL1, IPCEF1, IQCE, IQGAP1, IQSEC1, IRAK4, IRF1, IRF3, IRF4, IRF8, ISG20, ITGA2B, ITGAL, ITGAM, ITGAX, ITGB1, ITGB2, ITGB3, ITGB7, ITK, ITPKA, ITPKB, ITPR3, ITPRIP, ITPRIPL2, IVNS1ABP, JADE2, JAK1, JAKMIP1, JAZF1, JCHAIN, JOSD2, JTB, JUNB, KANSL1, KAT2B, KBTBD12, KCNA3, KCNK6, KCTD7, KDM2A, KDM5A, KIAA0040, KIAA1671, KIF1C, KIF20B, KIF21A, KIF21B, KIF22, KIF2A, KIF5C, KLF12, KLF13, KLF2, KLF6, KLHDC4, KLHL17, KLHL27, KLRB1, KLRC1, KLRC2, KLRC3, KLRC4, KLRD1, KLRF1, KLRG1, KLRK1, KMT2C, KTN1, LAIR2, LAMP1, LAMTOR4, LASP1, LAT, LAX1, LBH, LCK, LCP1, LCP2, LDLRAP1, LEF1, LEPROTL1, LFNG, LGALS1, LGALS3, LGALS9B, LGR6, LILRB1, LILRB4, LIM2, LIMD2, LIME1, LINS1, LITAF, LLGL2, LMF2, LMO4, LNPEP, LONRF3, LPCAT1, LPP, LPXN, LRP10, LRRC8C, LRRFIP1, LSP1, LTB, LTBP1, LTK, LY6E, LY9, LY96, LYAR, LYPLA2, LYST, MACF1, MAD1L1, MAF, MAL, MALT1, MAN1A2, MAN1C1, MANF, MAP2K1, MAP2K2, MAP2K7, MAP3K1, MAP3K6, MAP4K1, MAP4K4, MAPK1, MAPK13, MAPKAPK2, MARCKS, MARK2, MAST3, MATK, MAZ, MBD2, MBNL1, MBP, MCL1, MCOLN2, MCPH1, MCUB, MDFIC, MECP2, MED13, MED15, MEGF9, MEI1, METRNL, MGAT4A, MIB2, MICAL2, MICOS10, MIDN, MINK1, MKNK1, MKNK2, MLEC, MLLT6, MMP23B, MMP25, MNDA, MOB3A, MOXD1, MPC1, MPHOSPH6, MPIG6B, MPP7, MPZL3, MRPL10, MRPL20, MRPL33, MRPL41, MRPS15, MRPS6, MSL1, MT-ND3, MT-ND6, MT1E, MT1F, MT1G, MT1X, MT2A, MTA2, MTFP1, MTMR12, MTSS1, MVD, MVP, MYBL1, MYCBP2, MYDGF, MYH9, MYL12A, MYL6, MYO1F, MYO1G, MYO3B, MYO6, MYO9A, N4BP1, NACC2, NBEAL2, NBPF10, NBPF15, NCALD, NCAM1, NCAPD2, NCAPG2, NCAPH, NCF1, NCK2, NCOA3, NCOR2, NCR1, NCR3, NDFIP1, NDFIP2, NDOR1, NDRG1, NDUFA1, NDUFA3, NDUFA6, NDUFAF5, NDUFB1, NDUFB2, NECAP2, NEDD9, NELL2, NEO1, NFATC2IP, NFATC3, NFKB1, NHERF1, NIBAN1, NICOL1, NIPBL, NKG7, NKTR, NLRC3, NLRC5, NLRP1, NLRP7, NMT2, NMUR1, NOM1, NOSIP, NPAT, NPC1, NPIPB11, NPIPB13, NPIPB3, NPIPB4, NPLOC4, NPRL2, NR4A2, NSD1, NSG1, NSMF, NUAK1, NUCKS1, NUDT22, NUGGC, NUP210, OASL, OGA, OGDH, OGG1, OGT, OPTN, ORMDL2, ORMDL3, OSBPL5, OSBPL8, OST4, OSTF1, OSTM1, OTUD7B, OTULIN, OTULINL, OXNAD1, P2RX5, P2RY10, P4HB, PABPC3, PABPC4, PAFAH2, PAG1, PAK2, PARP15, PARP8, PASK, PATL2, PAXX, PBRM1, PBX4, PCBP1, PCED1B, PCM1, PCNX1, PCNX3, PCSK5, PCSK7, PCYT1A, PCYT2, PDCD1, PDCD4, PDE3B, PDE4A, PDE4D, PDE7A, PDE8A, PDGFRB, PDIA3, PDIA4, PDLIM2, PDLIM5, PDXK, PDZD4, PEAK3, PECR, PET100, PF4, PFN1, PGAM1, PGP, PGPEP1, PHAX, PHF1, PI4K2A, PICALM, PIF1, PIK3CA, PIK3R1, PIK3R5, PILRA, PILRB, PIP4K2A, PITPNC1, PITPNM1, PLAAT3, PLAAT4, PLAC8, PLCD1, PLCG1, PLCXD2, PLEC, PLEK, PLEKHA1, PLEKHA2, PLEKHF1, PLEKHG3, PLEKHJ1, PLEKHM1, PLIN2, PLXDC1, PLXNA3, PMM1, PNKP, POFUT4, POLE4, POLR2J, POLR2J3, POLR2L, POTEE, POTEI, PPARD, PPIA, PPIB, PPM1K, PPM1M, PPP1CA, PPP1R12C, PPP1R13B, PPP1R14A, PPP1R2, PPP1R7, PPP1R9B, PPP2R2B, PPP2R5A, PPP2R5C, PPP3CC, PPP6C, PPP6R2, PRDM1, PRDM2, PRELID1, PREX1, PRF1, PRKAA1, PRKAR2A, PRKCA, PRKCB, PRKCD, PRKCH, PRKCQ, PRKD2, PRKDC, PRKX, PRMT2, PRP4K, PRPF19, PRPF38B, PRR12, PRRC2C, PRSS23, PSD4, PSMA1, PSMA5, PSMA7, PSTPIP1, PTBP3, PTCH1, PTGDR, PTGDS, PTGER2, PTGES2, PTP4A2, PTPN1, PTPN12, PTPN14, PTPN18, PTPN2, PTPN22, PTPN4, PTPRA, PTPRC, PTPRE, PTPRJ, PTRHD1, PURA, PXN, PYHIN1, PYROXD1, PZP, RAB11FIP1, RAB11FIP4, RAB1B, RAB27A, RAB29, RAB31, RAB5IF, RAB6A, RAB8B, RABGAP1L, RABL6, RAC1, RAC2, RAD9A, RALGDS, RANGAP1, RAP1A, RAP1B, RAP1GAP2, RAP2A, RAP2B, RAPGEF1, RASA2, RASA3, RASAL3, RASGRP1, RASGRP2, RASSF3, RASSF4, RASSF5, RBL1, RBL2, RBM17, RBM25, RBM38, RBM39, RBM47, RBM6, RBMS1, RBPMS2, RCAN3, RCBTB2, RECQL, REEP5, RESF1, RFLNB, RFTN1, RGCC, RGS14, RGS9, RHBDF2, RHOF, RHOG, RICTOR, RINL, RIOK3, RIPOR2, RMC1, RMDN1, RNASE6, RNF126, RNF157, RNF166, RNF167, RNF213, RNF44, RNH1, RNPEPL1, ROCK1, RORA, RPL21, RPL23A, RPL27A, RPL28, RPL36AL, RPL39L, RPLP2, RPS16, RPS19BP1, RPS27, RPS27A, RPS28, RPS29, RPS6KA3, RPS6KB2, RRBP1, RRP36, RTCA, RUNX3, S100A10, S100A11, S100A4, S100A6, S100A9, S1PR1, S1PR4, S1PR5, SACK1D, SAMD3, SAMD9, SAMHD1, SAR1A, SARAF, SAT1, SBF1, SBK1, SCLT1, SCPEP1, SDC1, SDF2L1, SEC11C, SEC24A, SEC61B, SEC61G, SEL1L3, SELP, SELPLG, SEMA4D, SERF2, SERPINB9, SESN2, SETD1B, SETD5, SETX, SFI1, SFMBT1, SFMBT2, SFT2D1, SFT2D2, SGPP1, SGSH, SH2D1A, SH2D1B, SH2D2A, SH3BGRL3, SH3BP1, SH3BP2, SH3BP5, SH3GLB2, SH3KBP1, SHARPIN, SHISA5, SHISAL2A, SIDT1, SIGIRR, SIGLEC7, SIGLEC9, SIK3, SIRPB1, SIRPG, SIRT2, SIRT7, SIT1, SKAP1, SLA, SLAIN2, SLAMF1, SLAMF6, SLAMF7, SLC15A4, SLC20A1, SLC25A20, SLC25A42, SLC25A45, SLC26A11, SLC2A14, SLC2A3, SLC2A4RG, SLC38A1, SLC44A2, SLC45A4, SLC4A7, SLC66A3, SLC71A2, SLC75A1, SLC7A6, SLC9A9, SLCO3A1, SLCO4C1, SLFN11, SLFN12L, SLFN13, SLFN5, SLX1A, SLX1B, SMAD2, SMAD7, SMAP1, SMAP2, SMARCA2, SMC1A, SMCHD1, SMG1, SMPD1, SNTB2, SNX24, SNX9, SOAT1, SOCS1, SON, SOS1, SOX13, SP100, SP110, SP140, SPCS1, SPCS3, SPG11, SPOCK2, SPON2, SPPL2A, SPPL3, SPTAN1, SPTY2D1, SPX, SRGN, SRM, SRPK2, SRRM2, SRSF4, SSH1, SSH2, SSR2, SSR4, ST3GAL5, ST6GAL1, ST6GALNAC1, ST6GALNAC6, STAT1, STAT4, STIM2, STK10, STK17A, STK17B, STK38, STK39, STK4, STX11, STX2, SUB1, SUCLG2, SUGP2, SULF2, SUN2, SURF4, SUSD1, SYAP1, SYCP2, SYNE1, SYNE2, SYNE3, SYNRG, SYTL1, SYTL2, SYTL3, TADA2B, TADA3, TAF10, TAF1B, TAOK1, TAP1, TARP, TAS1R3, TASOR2, TAX1BP1, TBC1D10A, TBC1D10C, TBC1D9, TBL1X, TBX21, TC2N, TCF20, TCF25, TCF7, TCIRG1, TECPR1, TECR, TENM1, TENT5C, TES, TEX264, TFEB, TGFB1, TGFBI, TGFBR2, TGFBR3, TGOLN2, THBS1, THEMIS, THEMIS2, TIAM1, TIGIT, TIMP1, TLE1, TLE4, TLE5, TLN1, TM9SF3, TMA7, TMC6, TMC8, TMCC3, TMED10, TMED4, TMEM120A, TMEM175, TMEM229A, TMEM258, TMEM50A, TMEM63A, TMSB10, TMSB15A, TMSB4X, TMSB4Y, TMX4, TNFAIP3, TNFAIP8, TNFRSF13B, TNFRSF14, TNFRSF17, TNFRSF1B, TNFRSF25, TNFRSF4, TNFRSF9, TNFSF10, TNFSF14, TNIK, TNIP3, TNKS2, TNRC6C, TOB1, TOMM7, TPM3, TPRG1, TPST2, TPT1, TRABD2A, TRADD, TRAF1, TRAF3IP3, TRAM2, TRAPPC10, TRAPPC14, TRAPPC2, TRERF1, TRIB2, TRIM11, TRIM33, TRIM38, TRIM66, TRIP12, TRIR, TRPC6, TSC22D3, TSEN54, TSHZ2, TSLIG1, TSPAN14, TSPOAP1, TTC13, TTC16, TTC38, TTC39B, TTC39C, TUBA4A, TUBA4B, TUBB2A, TUBB2B, TUBB6, TUT4, TWF2, TXK, TXNIP, TYK2, TYMP, TYROBP, U2AF2, UBA52, UBALD2, UBASH3A, UBASH3B, UBC, UBE2M, UBE2Q1, UBE2Q2, UBE4A, UBL5, UBLCP1, UBP1, UBR1, UBR3, UBXN10, UCP2, UGCG, UGGT1, UHMK1, UHRF2, UPP1, UQCR10, UQCR11, UQCRB, UQCRQ, USB1, USP16, USP25, USP28, USP3, USP34, USP36, USP7, USP8, USP9Y, UTRN, VAMP1, VASP, VCAN, VCPIP1, VIM, VIPR1, VNN2, VOPP1, VPS13C, VPS13D, VSIR, WAS, WDR1, WDR26, WDR76, WDR82, WIPF1, WIPI1, WNK1, WNT10A, WWP1, XCL1, XCL2, XIAP, XK, XPO6, YKT6, YTHDC2, YWHAB, YWHAZ, ZAP70, ZBP1, ZBTB38, ZBTB40, ZBTB7A, ZC3H13, ZC3HAV1, ZCCHC2, ZEB2, ZFP36, ZFP36L1, ZFPM1, ZFYVE28, ZMAT3, ZMIZ2, ZNF101, ZNF217, ZNF276, ZNF318, ZNF600, ZNF611, ZNF641, ZNF655, ZNF683, ZNF831, ZRSR2, ZSCAN32, ZZEF1
